Paper: PMC12602249
Source: Rummagene, which extracts columns of genes from supplementary tables. Genes are given as human symbols even where the study used another organism, and not in the table's order.

Column: fendo-16-1667486.nxml-Table_6-Target
Genes (6): AKT1, ESR1, IL1B, IL6, TNF, TP53
